Paper: PMC11082354
Gene lists read by software from the paper's tables and supplementary files (Rummagene). Names were converted to human gene symbols, whatever the organism studied; row order is not kept.

Column: fimmu-15-1386993.nxml-Table_2-ICP
Genes (9): CD274, CD40, CD44, CEACAM1, CTLA4, HLA-G, LAG3, PDCD1LG2, TIGIT
